Paper: PMC11899922
Gene lists read by software from the paper's tables and supplementary files (Rummagene). Names were converted to human gene symbols, whatever the organism studied; row order is not kept.

Column: copd-20-581.nxml-Table_1-TF
Genes (5): FOSL1, ETS1, NFE2, GABPA, TAL1
